Source: Rummagene, which extracts columns of genes from supplementary tables. Genes are given as human symbols even where the study used another organism, and not in the table's order.

Genes (9): ARHGAP24 BRD4 DUSP2 GJA1 NDRG1 PFKM SIRT3 SOCS2 TGFBR3
Column: 10585_2023_Article_10256.nxml-Table_1-Targeted_mRNA

Genes (18): CBLB CCL8 CCND1 CCNG1 CD274 CD47 E2F7 FOXD1 ITGA2 KDM5B KRAS LAMB3 LOXL2 MAP4K4 MAPK1 RACGAP1 RAP2A RUNX1
Column: 10585_2023_Article_10256.nxml-Table_2-Targeted_mRNA

Paper: PMC11213741
